Source: Rummagene, which extracts columns of genes from supplementary tables. Genes are given as human symbols even where the study used another organism, and not in the table's order.

Genes (13): STARD4, AACS, BHMT, TFRC, ARRDC2, HMGCR, PAPLN, CERS6, PAICS, CYP1A1, RAB38, TRIM2, OTOG
Column: main.nxml-Table_6-Unnamed_0

Genes (21): ACACA, CERS6, RAB38, GAPDH, OTOG, PAPLN, TRIM2, LDLR, PYGO1, TFRC, BHMT, CYP1A1, STARD4, ACTB, SCD, ACLY, ARRDC2, AACS, FASN, YWHAZ, ME1
Column: mmc1.docx-0-Gene_symbol

Genes (22): CD9, TERF1, FGF13, ACKR4, IL18RAP, AURKA, LRRC63, KHDRBS2, CDCP1, RNF182, PYGO1, IL9, DEPTOR, LGALS13, KCNA5, FABP2, B3GAT2, HMMR, LRRC18, TAAR2, IMMP2L, TRPM8
Column: mmc1.docx-2-Unnamed_6

Paper: PMC10973670
